Paper: PMC10571506
Gene lists read by software from the paper's tables and supplementary files (Rummagene). Names were converted to human gene symbols, whatever the organism studied; row order is not kept.

Column: v1.xml-Table_1-Mutated_gene
Genes (20): ARFGEF2, ASPM, CDC42, CDK5RAP2, CPAP, CYFIP1, DISC1, FLNA, FZD3, HTT, LGI1, MAP3K4, MCPH1, MTOR, PAFAH1B1, PCDH19, PTEN, RHOA, WDR62, YWHAE
